Gene lists read by software from the paper's tables and supplementary files (Rummagene). Names were converted to human gene symbols, whatever the organism studied; row order is not kept.

Genes (1543): A4GALT, ABCC11, ABCC3, ABCC6, ABCD3, ABCF2, ABHD10, ABHD2, ABL1, ABTB1, ACAD9, ACADM, ACADS, ACAP2, ACE2, ACKR1, ACO2, ACOT4, ACOT7, ACSL3, ACSL5, ACSS2, ACTB, ACTRT3, ADAM2, ADAM33, ADAMTS8, ADAMTSL1, ADAMTSL4, ADARB2, ADCY3, ADD3, ADGRA3, ADGRE1, ADGRG6, ADK, ADPRH, AFDN, AGA, AGL, AGO2, AGPAT1, AHNAK, AIM2, AKAP11, AKAP12, AKAP8L, AKNA, AKR1C2, ALAD, ALDH1L2, ALDOC, ALKAL1, ALKBH7, ALOX12B, ALOX15B, ALYREF, AMHR2, AMPD2, ANGPT2, ANKFY1, ANKHD1, ANKRD10, ANKRD13D, ANKRD28, ANKRD30A, ANKRD36B, ANKS1A, ANTXRL, AOC3, APAF1, APEX1, APLP1, APTX, AQP3, AQP6, ARFGAP1, ARHGAP23, ARHGAP8, ARHGAP9, ARHGEF1, ARHGEF10L, ARHGEF11, ARHGEF16, ARHGEF25, ARID5B, ARL13B, ARL4A, ARL6IP4, ARL8A, ARMCX6, ARPC1B, ARSB, ARSG, ART4, ART5, ASCC3, ASIC4, ASMTL, ASRGL1, ATF4, ATG16L2, ATG3, ATG4A, ATG9B, ATM, ATMIN, ATOH8, ATP13A5, ATP1A2, ATP2A1, ATP5F1A, ATP5IF1, ATP5MG, ATP5PB, ATP5PF, ATP6V0C, ATP8B1, ATXN2L, AUP1, AZGP1, B3GNT8, BACE1, BACE2, BAD, BAK1, BATF3, BCCIP, BCL2L12, BCL2L13, BCL2L14, BCL6, BCL7A, BDNF, BEND4, BICDL1, BID, BIN3, BLOC1S1, BMP10, BMP4, BMPER, BNIP3, BNIP3L, BOLA2, BPGM, BRD2, BRINP2, BRS3, BTBD6, BTF3L4, BTG3, BZW1, C1QTNF2, C1QTNF3, C2CD2, CA14, CALCRL, CALD1, CALHM2, CALML5, CAPN12, CAPN14, CAPN15, CAPN3, CAPNS1, CARHSP1, CARMIL1, CASP2, CASP4, CASP6, CASS4, CASZ1, CBLB, CBR1, CBX2, CCDC117, CCDC120, CCDC14, CCDC15, CCDC34, CCDC69, CCL18, CCNDBP1, CCNE1, CCNH, CCNL1, CCR6, CCS, CCT5, CD200R1L, CD207, CD22, CD36, CD46, CD59, CD5L, CD9, CD93, CD99, CDC123, CDC14A, CDC25B, CDC25C, CDC42, CDC42BPA, CDCA4, CDH26, CDHR5, CDIPT, CDK11B, CDK2, CDK5RAP3, CDV3, CEACAM1, CEACAM20, CEBPB, CEBPD, CEBPG, CELF6, CENPL, CERK, CFAP36, CFAP74, CFB, CFH, CFHR1, CGB8, CHCHD2, CHCHD4, CHIA, CHIC2, CHMP4B, CHMP6, CHPT1, CHRNB3, CHST11, CHST2, CIDEC, CILP, CISD2, CITED1, CKAP2, CKS1B, CLASRP, CLCN7, CLCNKA, CLDN14, CLDN18, CLDN20, CLEC12A, CLEC2B, CLEC4A, CLIP1, CLPX, CLRN3, CLVS2, CMTM1, CNFN, CNOT6L, CNOT8, CNPY4, CNTLN, CNTNAP3B, COASY, COL16A1, COL1A1, COL25A1, COL2A1, COL6A2, COL9A1, COMMD7, COMTD1, COPE, COPS4, COPS8, COQ6, COX6B1, COX7B, COX8A, CPE, CPEB1, CPLX2, CPN2, CPNE2, CPNE7, CPXM2, CR2, CREB1, CREB3, CREB3L4, CRHR1, CRNKL1, CRTAC1, CRYBB1, CRYBG2, CRYGB, CRYGS, CRYZ, CSDE1, CSE1L, CSH1, CSNK1A1, CSNK1D, CSNK1E, CSNK2A2, CSPG5, CST3, CST4, CST5, CSTF2, CTBP1, CTDSP2, CTHRC1, CTSD, CTSF, CTSK, CTSO, CXCR3, CXCR5, CYB5D2, CYB5R2, CYFIP1, CYP11B2, CYP1A2, CYP51A1, CYTH2, DACH1, DAPK2, DAZAP1, DBI, DBP, DBR1, DCAF12L2, DCAF7, DCHS1, DCHS2, DCTD, DCTN2, DCTN3, DCTN6, DCUN1D3, DCUN1D5, DDT, DDX23, DDX3X, DDX47, DEFB103A, DENND3, DEPDC1B, DESI2, DEXI, DGKA, DGKH, DHDDS, DHRS12, DHRS9, DHX34, DHX36, DHX58, DIDO1, DISC1, DLC1, DLGAP5, DNAAF11, DNAAF4, DNAH11, DNAJB12, DNAJB5, DNAJB6, DNAJB7, DNAJC18, DNAJC30, DNAJC6, DNASE1L1, DNHD1, DNLZ, DNMT3L, DNTT, DOCK7, DOK2, DOLK, DPH2, DPH3, DPM3, DPP8, DPPA2, DPY19L4, DRAP1, DSEL, DST, DTD1, DTNBP1, DTX2, DUOX1, DUS4L, DUSP18, DUSP23, DUXA, DYDC1, DYRK1B, EBP, ECHDC2, EFCAB5, EFCAB7, EGLN2, EIF1AY, EIF2B4, EIF2B5, EIF2S3, EIF3J, EIF3K, EIF4E1B, EIF4EBP3, EIF6, ELF2, ELK4, ELOVL5, ELP6, ENAH, ENPP7, ENTR1, EP300, EPB41, EPHB4, EPN2, EPOR, ERBB2, ERC1, ERN1, ETF1, ETFB, ETS1, ETS2, ETV2, ETV6, EVX1, EXOC1, EXOC3L2, F2RL3, F3, F5, F8A3, FABP4, FABP6, FABP7, FAHD2B, FAM13A, FAM151B, FAM47C, FAM50A, FAM53B, FAM76A, FAM89A, FANCA, FANCM, FARSB, FASN, FASTK, FBXL19, FBXL3, FBXO44, FBXO46, FBXO9, FBXW10B, FBXW4, FCHSD1, FCN3, FCRL1, FCRL4, FCRL5, FEN1, FES, FEZ1, FEZ2, FGF16, FGFR3, FGR, FHL1, FHOD1, FIS1, FKBP3, FLOT2, FLVCR1, FMN2, FMO5, FOLH1, FOXF1, FOXL2, FOXO3, FPGS, FREM1, FRMPD2, FUCA2, FUT2, FXYD3, FZD4, GABBR1, GABRA2, GABRB2, GALNS, GALT, GAMT, GARIN2, GART, GAS2L1, GCH1, GCNT1, GCOM1, GDA, GDF3, GDI2, GEMIN7, GET1, GGT7, GIMAP6, GINS4, GJB3, GJC1, GK, GK2, GLO1, GLRX2, GLUD1, GMEB2, GMPR2, GNA11, GNA14, GNA15, GNAO1, GNAT3, GNRH1, GOLGA3, GOLGA5, GOLM1, GOLT1B, GORAB, GPALPP1, GPM6A, GPR107, GPR146, GPR174, GPR34, GPR4, GPR55, GPR68, GPRASP2, GPX3, GPX5, GRAMD1A, GSC, GSG1, GSK3A, GSS, GSTA1, GSTA3, GSTA5, GSTT4, GSTZ1, GTF2A1, GTF3A, GTPBP3, GTPBP8, H2AC7, H2BC26, H2BC3, H2BC5, H3C2, H3C7, H4C13, HAT1, HDAC9, HEATR3, HEPH, HERC6, HFE, HGF, HGFAC, HHATL, HIGD1A, HINT2, HLX, HMBOX1, HMGB1, HMGB3, HMGCL, HMGN3, HMX1, HNF4G, HNRNPC, HOXA5, HOXB6, HOXD12, HPCAL1, HPN, HRH3, HS2ST1, HSD17B2, HSDL2, HSFX1, HYAL2, HYCC1, ICOSLG, ID2, ID3, IDI1, IER3, IFITM2, IFNAR1, IFNGR2, IFNL1, IFT52, IGF2R, IGFBPL1, IKBKB, IKZF3, IL10RB, IL12A, IL12RB1, IL15RA, IL1R2, IL1RN, IL22, IL25, IL2RA, IL36B, IL3RA, IL4R, IL7R, ILK, ILKAP, IMMT, IMPDH1, ING1, ING5, INO80, INPP5B, INSL4, INTS3, INTS6L, INVS, IQCB1, IRF2BP2, ISM2, ISY1, ISYNA1, ITGA1, ITGA10, ITGA6, ITGAE, ITM2C, ITPR3, JADE2, JDP2, JPH2, KALRN, KANSL1, KAT2A, KAT5, KATNAL1, KATNIP, KBTBD4, KCNA1, KCNE5, KCNG1, KCNH7, KCNJ10, KCNJ4, KCNJ5, KCNJ8, KCNK15, KCTD12, KDM2B, KDM5D, KDM6A, KDM8, KIAA0319, KIAA0319L, KIAA1143, KIF19, KIF1B, KIF20B, KIF5C, KIFBP, KLC4, KLF4, KLHL8, KLK11, KLK15, KLK5, KMT2E, KPTN, KRT74, KRTAP4-8, KRTAP9-8, L3MBTL1, LACTB, LAIR2, LAMA5, LAMP3, LBH, LBP, LBX2, LCE1E, LCOR, LDHB, LDHD, LENEP, LGR6, LILRA5, LIMD1, LNPEP, LPIN2, LRCH4, LRFN2, LRIG1, LRP5, LRRC1, LRRC17, LRRC3, LRRC34, LRRC3B, LRRFIP2, LSP1, LSS, LTBR, LTC4S, LY6G5C, LY6G6D, LY9, LY96, LYAR, LYPLA1, LYPLAL1, LZIC, MACROH2A1, MAGEA6, MAGEB2, MAGED2, MAGEF1, MAGEH1, MAGI1, MAGOHB, MAP3K6, MAP3K7, MAP3K8, MAP4K3, MAPK8IP3, MAZ, MBD3L2, MBOAT1, MBTD1, MCEE, MCF2L, MCL1, MCM2, MCM7, ME1, MED14, MED18, MED26, MED27, MEGF8, MELTF, MEN1, METRNL, METTL4, MFAP3, MFAP5, MFHAS1, MIER1, MKKS, MKLN1, MLEC, MLKL, MLLT6, MLYCD, MMEL1, MMP7, MMRN1, MON2, MPC1, MPDU1, MPPED1, MPST, MPZL2, MRPL15, MRPL16, MRPL49, MRPL54, MRPL55, MRPL58, MRPS11, MRPS33, MS4A13, MSL3B, MTA1, MTHFD1, MTHFD2, MTMR10, MTRF1L, MUC2, MUTYH, MYBPH, MYC, MYCT1, MYD88, MYL5, MYO5B, MYO7A, MYRIP, MZF1, N4BP2L1, NAA35, NAALAD2, NACC1, NAE1, NAGA, NAT9, NBEAL2, NCAPH, NCF4, NDRG4, NDST1, NDUFB6, NDUFC1, NDUFV1, NEBL, NECAB1, NECAB3, NECTIN1, NECTIN2, NEK10, NEMF, NF2, NFATC2, NFE2, NFIX, NFKB1, NFKBIZ, NHS, NIPA2, NIPSNAP2, NKAIN1, NKAP, NKAPL, NLE1, NLGN3, NLGN4Y, NLRP7, NME2, NMRK2, NNMT, NNT, NOL11, NOL12, NOS2, NOS3, NPAS1, NPFFR2, NPSR1, NR2E1, NR5A2, NR6A1, NRCAM, NRF1, NSUN5, NSUN6, NT5DC1, NT5DC2, NT5E, NUBP2, NUP35, NXF1, NXF2, NXF2B, NXT2, OBSCN, OGN, OLAH, OMG, OPALIN, OR10A4, OR12D3, OR13C9, OR1D4, OR2AG2, OR2AK2, OR2J2, OR2L3, OR2T35, OR2W3, OR4C16, OR4C3, OR4F5, OR4N2, OR52M1, OR52R1, OR56A1, OR5F1, OR5J2, OR6C2, OR6X1, OR7A5, OR8B8, OR8H1, OR8K5, OTOP1, OTUD6B, OTULINL, OVCH2, P2RX1, P2RX2, P2RX7, P2RY14, P4HTM, PABPC5, PAIP2, PALB2, PAN2, PAOX, PAPOLA, PAPSS2, PARD6A, PARG, PARVA, PARVB, PAX7, PBLD, PCDH10, PCDH18, PCDHB3, PCDHB6, PCDHGA10, PCDHGA2, PCDHGA5, PCDHGB6, PCGF1, PCM1, PCNA, PCP2, PCYT2, PDE8A, PDGFD, PDGFRA, PDIA4, PDLIM1, PDP2, PDPR, PDZD2, PDZK1, PECAM1, PEDS1-UBE2V1, PEPD, PES1, PEX16, PGAM4, PGK1, PGM5, PGS1, PHACTR4, PHEX, PHF14, PHF19, PHF20, PHF5A, PHLDA1, PHTF2, PHYKPL, PIDD1, PIEZO1, PIGA, PIGO, PIK3CA, PIM1, PIM3, PIP5K1B, PIPOX, PJA1, PKM, PKN1, PLA1A, PLA2G4B, PLAG1, PLCB4, PLCG1, PLEKHM1, PLGLB1, PLGLB2, PLK3, PLP1, PLRG1, PLXND1, PMF1, PNPT1, PNRC2, PODNL1, POGZ, POLR1B, POLR1D, POLR2C, POLR2H, POLR3D, POLR3H, POMT1, POPDC1, POU5F1B, PPARG, PPCS, PPIA, PPIL3, PPM1B, PPP1R18, PPP1R1B, PPP1R21, PPP2CB, PPP4R3A, PPRC1, PPY, PRDX2, PRH1, PRIMPOL, PRKACB, PRKAG1, PRKAG2, PRKAR2B, PRKCD, PRKCH, PRKRA, PRKX, PRLR, PRMT3, PRPF3, PRUNE2, PSG3, PSG5, PSG6, PSMA6, PSMA7, PSMC3IP, PSMD6, PSME3IP1, PSPN, PSRC1, PTGS2, PTN, PTP4A3, PTPN5, PTPRA, PTRH1, PVR, PWWP2A, PYGB, PYY, QTRT2, RAB11B, RAB12, RAB17, RAB27A, RAB3D, RAB4B, RAB5C, RAD17, RAD9A, RALBP1, RALGAPB, RAMP3, RASA3, RASAL1, RASGRP2, RASL10A, RASSF2, RBBP9, RBCK1, RBM14, RBM33, RBM38, RBM39, RBMS1, RBMS2, RBMY1J, RBPMS, RBPMS2, RBSN, RCN1, RD3, RELT, REPIN1, REPS1, RER1, RERE, RFLNA, RFLNB, RFX3, RFX4, RGL2, RGL3, RGPD1, RHBDF2, RHOT1, RHOV, RIC8B, RLBP1, RLF, RNF135, RNF14, RNF144A, RNF150, RNF152, RNF214, RNF7, RNPEP, RORC, ROS1, RPA4, RPF1, RPGR, RPL10, RPL13, RPL18A, RPL37A, RPS24, RPS29, RPS4X, RPS4Y1, RPS4Y2, RPS6KA2, RPSA, RRN3, RSAD1, RTKN, RTL6, RTL8A, RTN2, RTN4R, RUNX2, RXFP2, RYBP, S100A1, S100A13, S100A8, SAA1, SAFB2, SAMSN1, SBK1, SBNO2, SCAND1, SCARB2, SCARF1, SCFD1, SCG3, SCML1, SCN8A, SCNN1A, SCNN1D, SCRIB, SDF2L1, SDHA, SEC11C, SEC14L1, SEC14L4, SEC22B, SEC22C, SEC31B, SEC61G, SELENOT, SEMA4B, SEMA4C, SEMA6A, SERBP1, SERINC3, SERTAD4, SESN1, SETD2, SETD6, SF1, SF3B5, SFXN5, SGCB, SGO2, SGSH, SGSM1, SH2B2, SH2D1B, SH3KBP1, SH3RF2, SHC1, SHLD2, SIGLEC12, SIGLEC7, SIKE1, SIRT3, SIX2, SKIC8, SLAMF8, SLC13A5, SLC16A2, SLC16A4, SLC19A3, SLC1A2, SLC1A4, SLC1A7, SLC20A1, SLC22A17, SLC22A6, SLC25A26, SLC25A28, SLC25A29, SLC25A37, SLC25A39, SLC26A8, SLC29A2, SLC34A1, SLC35E3, SLC38A11, SLC38A8, SLC39A6, SLC5A12, SLC6A16, SLCO1A2, SLCO2A1, SLCO4A1, SLCO4C1, SMARCA2, SMC2, SMCP, SMG7, SMPD1, SMPDL3B, SMR3A, SNAPC1, SNRNP70, SNRPC, SNRPF, SNX24, SNX29, SNX7, SOBP, SOCS2, SOCS3, SOCS6, SOX30, SP5, SPAG1, SPAG17, SPANXB1, SPCS1, SPECC1L, SPEN, SPESP1, SPHK2, SPMIP8, SPO11, SPOCK1, SPRR2G, SRGAP1, SRGAP2, SRGN, SRPK2, SRRM2, SRRT, SRSF1, SSH2, SSX4, ST3GAL6, ST6GAL2, STAB1, STAG2, STAG3, STARD13, STARD8, STAT1, STAU1, STK16, STOML1, STOX1, STX16, STX6, STX8, SUMF2, SUMO2, SUPT3H, SUPT6H, SURF1, SUSD5, SUV39H1, SVIL, SYNCRIP, SYNE2, SYNM, SYPL2, SYT16, SYTL4, TAC3, TAC4, TADA3, TAF4, TAF9B, TAFA2, TAGAP, TAS2R1, TAS2R3, TAS2R40, TAS2R7, TBC1D14, TBC1D4, TBCA, TBL3, TCAP, TCEAL7, TCF20, TCF7, TCIRG1, TCL1A, TCOF1, TDP1, TDRD6, TEAD1, TEAD2, TEAD4, TEKTL1, TERF1, TESK1, TET2, TEX11, TFAP2B, TFAP2E, TFB1M, TFCP2, TFF1, TFF2, TGFBR2, TGIF1, THBD, THOC2, THOC3, THRA, THSD1, THUMPD3, TIAL1, TIGD1, TIMM17B, TK1, TLE2, TLR5, TM4SF1, TM4SF18, TMC4, TMED7, TMEFF2, TMEM106C, TMEM108, TMEM144, TMEM150A, TMEM151A, TMEM154, TMEM17, TMEM18, TMEM185B, TMEM191B, TMEM40, TMEM80, TMEM89, TMEM91, TMEM97, TMPRSS3, TMPRSS5, TMPRSS7, TMSB4Y, TNFRSF10D, TNFRSF6B, TNFSF11, TNK2, TNKS2, TNNI3, TNNT1, TNPO3, TNRC6A, TOM1L2, TOP2A, TP53TG3, TPI1, TPM3, TPP2, TPST2, TRABD, TRAF3IP2, TRAF5, TRAP1, TRERF1, TREX2, TRIM14, TRIM5, TRMT10C, TRPM3, TRUB2, TSC22D1, TSC22D3, TSHR, TSLIG3C, TSNAXIP1, TSPAN11, TSPAN3, TSPAN4, TSR1, TTC32, TTC9C, TTLL12, TTLL2, TTLL6, TTLL9, TTYH1, TUBA1A, TUBB6, TUFM, TUT4, TXN, TXNDC9, TYMS, TYW3, UBA5, UBE2F, UBLCP1, UBQLN4, UBR2, UBTD2, UBTF, UCN, UFM1, UGT1A4, UGT1A6, UGT2B17, UGT2B7, UIMC1, UNC119, UNK, UPF2, UPK3B, USP12, USP21, USP22, USP32, USP39, USP42, USP48, USP9Y, UTF1, UTY, VARS2, VAV1, VAX1, VBP1, VDAC2, VHLL, VIT, VMA12, VMA22, VPS13D, VPS25, VPS28, VSIG2, VSIG8, WAC, WDFY3, WDR4, WDR75, WFDC10B, WFDC13, WFDC6, WFIKKN2, WFS1, WIF1, WLS, WNT16, WNT6, WNT7B, WWOX, WWP1, WWP2, XAGE1B, XCL1, XKR3, XKR6, XRCC6, YBX3, YWHAE, ZBP1, ZBTB18, ZBTB3, ZBTB40, ZC3H7A, ZCCHC14, ZCCHC17, ZDHHC16, ZDHHC24, ZDHHC8, ZFAND6, ZFHX2, ZFP1, ZFP69B, ZFPL1, ZFX, ZFY, ZFYVE19, ZIC3, ZMIZ1, ZMIZ2, ZMYND15, ZNF106, ZNF134, ZNF142, ZNF154, ZNF185, ZNF224, ZNF248, ZNF32, ZNF320, ZNF324, ZNF329, ZNF33A, ZNF41, ZNF416, ZNF418, ZNF425, ZNF443, ZNF444, ZNF45, ZNF471, ZNF493, ZNF511, ZNF574, ZNF580, ZNF598, ZNF628, ZNF649, ZNF7, ZNF768, ZNF792, ZNRF1, ZRSR2, ZSCAN2, ZSWIM6, ZZEF1
Column: Table_1.xlsx-Table_S2-Table_S2_DEGs_found_between_M-controls_vs_F-controls_in_the_CA1_hippocampal_subfield

Genes (1404): A1BG, A2ML1, ABCA7, ABCC11, ABCC3, ABCC5, ABCG1, ABI3BP, ABLIM1, ACACB, ACAD9, ACADS, ACADVL, ACAP1, ACAP2, ACBD7, ACKR3, ACP5, ACSBG1, ACSM5, ACSS2, ACTL7B, ACTRT3, ACVR2A, ACYP1, ADAM22, ADAMTS2, ADAMTSL2, ADAMTSL4, ADAP1, ADCK2, ADCK5, ADCY8, ADD3, ADGRA3, ADGRF1, ADGRV1, ADORA3, ADRA1B, ADSS1, AFAP1L2, AFG2A, AFP, AGA, AGAP6, AGER, AHCYL1, AHNAK, AK2, AKAP12, AKAP4, AKR1B1, AKR1C2, AKR7A2, AKT3, ALDH1A2, ALDH1L1, ALDH3A1, ALDH4A1, ALDOC, ALG14, ALG9, ALKBH7, ALOX15B, AMH, AMOT, AMY1C, ANG, ANGPT1, ANGPT2, ANKFY1, ANKRD12, ANKRD20A1, ANKRD30A, ANKRD35, ANKRD36B, ANKRD9, ANO6, ANXA1, ANXA11, AP1G2, AP2B1, AP4B1, APC, APLNR, APOL4, APOM, AQP1, AQP6, ARAP2, ARGFX, ARHGAP31, ARHGDIA, ARHGEF28, ARHGEF6, ARID5B, ARL13B, ARMCX6, ARPC1A, ARPP21, ARRDC4, ARSG, ASCC3, ASIC4, ASPHD1, ATE1, ATG16L1, ATG16L2, ATG9B, ATL3, ATOX1, ATP12A, ATP1A1, ATP2A1, ATP2C2, ATP5IF1, ATP5ME, ATP6V1C2, ATXN10, ATXN7L2, AUP1, AURKC, B3GALNT1, B3GAT1, B3GAT3, B3GLCT, B3GNT4, B4GALT4, B9D1, BAALC, BAD, BBOX1, BBS4, BCAT1, BCCIP, BCHE, BCKDHA, BCL2, BCL2L14, BCL7A, BEND3, BFSP2, BHMT2, BID, BLM, BLOC1S1, BMP2, BNIPL, BOC, BRD4, BRI3, BRMS1L, BRS3, BRSK1, BRWD1, BST1, BTBD6, BTRC, C1QTNF6, C1R, C1S, CAB39L, CACHD1, CACNA1F, CACNA2D1, CACNA2D2, CADM3, CALB2, CALCOCO2, CALCRL, CAMKK2, CANX, CAPN15, CAPRIN2, CAPS, CAPS2, CARMIL1, CAST, CAT, CAV2, CBX6, CBX7, CC2D1B, CCDC32, CCDC34, CCDC8, CCDC88A, CCL28, CCL4L1, CCM2, CCND1, CCNE1, CCT5, CD163, CD207, CD22, CD24, CD36, CD44, CD81, CD99, CDC14A, CDC25B, CDC50B, CDH2, CDH22, CDH6, CDHR5, CDK5RAP1, CDK5RAP3, CDKL3, CDKN1B, CDR2, CDT1, CDX2, CDY1B, CDYL, CEACAM20, CELF1, CELF6, CENPI, CENPV, CEP170, CERK, CETN2, CFAP52, CFHR1, CGB7, CGB8, CGN, CHCHD5, CHIA, CHIC1, CHMP6, CHODL, CHRNA1, CHST11, CHST6, CIDEC, CLEC12A, CLEC2D, CLEC4A, CLEC5A, CLGN, CLU, CNBD1, CNEP1R1, CNFN, CNN3, CNOT12, CNOT6L, CNPY4, CNTLN, COG5, COL11A1, COL16A1, COL20A1, COL27A1, COL6A2, COL9A1, COLEC12, COPZ2, COQ6, COQ8A, COQ8B, COX15, CPE, CPEB1, CRB2, CRISPLD1, CROT, CRTAC1, CRTAP, CRYBB1, CRYBG2, CRYL1, CSDE1, CSGALNACT1, CSH2, CSHL1, CSNK1G3, CSPG5, CSRP1, CST3, CTCFL, CTDSPL2, CTNND2, CTPS2, CTSD, CTSF, CTSK, CTSO, CTTN, CUL4A, CXCL14, CXCL9, CXCR4, CYB5D1, CYB5D2, CYB5R3, CYLD, CYP26A1, CYP3A5, DAZ4, DCAF1, DCBLD2, DCHS2, DCTD, DDAH1, DDHD2, DDR1, DDR2, DDX11, DDX17, DDX28, DDX42, DEFB103B, DEFB131A, DEFB132, DENND6A, DEPDC5, DGKA, DHCR24, DHDH, DHPS, DHRS1, DHRS12, DHRS9, DHX36, DHX40, DIAPH2, DIRAS3, DLGAP3, DLGAP5, DLL3, DLX5, DMD, DMTF1, DNAAF19, DNAJB12, DNAJC30, DNAJC9, DNASE1L1, DNMT1, DOCK7, DOK2, DOK4, DPH6, DPP7, DPY19L4, DPYSL3, DRC10, DRC11, DSC2, DSEL, DSG4, DTNA, DTX3, DUT, DYNC2LI1, DYNLT2, ECHDC3, ECM1, ECM2, EDC4, EDN3, EEF1AKMT3, EFEMP2, EFHB, EFHD2, EGR2, EIF3B, EIF4E1B, EIF4EBP3, EIF4G1, EIF5A2, ELK4, ELMO1, EMD, EME2, EMILIN3, EMP1, EMP3, EMX2, ENO1, ENTPD2, EPHA2, EPPIN, ERBB2, ERBIN, ERC1, ERCC8, ESRRA, ETF1, EXOC1, EXOC3L2, EYA2, EZR, FAH, FAHD2B, FAM133B, FAM53B, FAN1, FANCA, FASTK, FASTKD4, FBLN1, FBXL13, FBXL3, FBXO2, FBXO27, FBXO6, FBXW10B, FBXW8, FCAR, FCGBP, FCN2, FCRL1, FCRL5, FDFT1, FERMT1, FEZ1, FGF16, FGF17, FGF18, FGF2, FGFR3, FGFRL1, FHL1, FKBP11, FKBP3, FMN2, FOS, FPGS, FREM1, FRMD4A, FSHR, FTCD, FTH1, FXYD1, FXYD3, FYN, FZD7, G6PC3, GABARAP, GABRG1, GAD1, GADD45B, GADD45G, GAGE5, GALM, GALNT13, GALNT15, GALT, GAPDH, GAS7, GBP6, GCLM, GDF6, GEM, GEMIN7, GFAP, GFRAL, GGT7, GHR, GJA1, GJB3, GLB1, GLI2, GLIS3, GLRX2, GLUD1, GMPR, GNA11, GNA15, GNG4, GNG7, GOLM1, GPAM, GPC1, GPHRB, GPR107, GPR12, GPR137B, GPR148, GPR162, GPR17, GPR34, GPR55, GPRIN3, GPT2, GRAMD2B, GRAMD4, GRB14, GRIK1, GRIK2, GRIP2, GRM3, GRM4, GRM8, GRPR, GRSF1, GSDMB, GSN, GSTA3, GSTZ1, GTPBP8, GXYLT1, GYG1, GYG2, H2AC17, H2BC3, H3C10, H3C2, HAO1, HAS2, HAS3, HAT1, HCN2, HDAC5, HDGF, HECW2, HEMGN, HEPACAM, HEPH, HES1, HEXD, HGFAC, HHATL, HILPDA, HIP1R, HMBOX1, HMBS, HMGA1, HMGB2, HMGN3, HNF1A, HNMT, HNRNPUL1, HOXA3, HOXC11, HOXC8, HPX, HRG, HS2ST1, HSD11B1L, HSD17B10, HSD17B14, HSD3B1, HSDL2, HSF4, HSPB2, HSPB6, HSPB7, HSPB8, HTR4, HTRA2, HYLS1, ID4, IDS, IER3, IFFO1, IFI27L2, IFNA10, IFNA13, IFT38, IFT57, IFT81, IGDCC4, IGF1R, IGFLR1, IL13RA2, IL15, IL16, IL17D, IL17RC, IL1RN, IL22, IL33R, ING1, ING2, INO80, INTS6L, IPCEF1, IPO11, IQCK, IRAG2, IRF5, IRX4, ISLR, ISM2, ITGA6, ITGB4, ITM2C, ITPKB, JPH4, JRK, JUN, JUNB, KAT2A, KBTBD4, KBTBD8, KCNA4, KCNH3, KCNIP1, KCNJ1, KCNJ14, KCNK3, KCNQ2, KCTD12, KCTD14, KDELR3, KDM2B, KDM3A, KIAA1549, KIF1B, KIF23, KIF5A, KLC2, KLF12, KLF4, KLHL14, KLHL42, KLK15, KLK5, KLRC2, KMT2C, KPNA4, KRT23, KRT35, KRT74, KRT85, KRTAP10-1, KRTAP15-1, KRTAP4-3, KRTAP4-8, KRTAP9-8, L3MBTL4, LAT2, LBH, LCN12, LCOR, LEAP2, LFNG, LGALS3, LGR5, LILRA3, LIME1, LINGO4, LMTK1, LMTK3, LPA, LRIG1, LRP3, LRRC3, LRRC37A, LRRC37A3, LRRC51, LRRC8A, LRRN1, LRRTM3, LSM12, LSP1, LSR, LTBP3, LXN, LY6G5C, LYZL2, LZTS1, MACROD1, MAFB, MAGEA4, MAGED2, MAGEE2, MAOB, MAP3K20, MAP3K4, MAP3K5, MAPK10, MAPK3, MAPK4, MAPK7, MARCO, MARF1, MATK, MATN2, MBD3, MBOAT2, MBP, MC1R, MC2R, MCUB, MDGA2, MED15, MED18, MEF2C, MEGF11, MEP1A, METRNL, METTL2A, MEX3B, MFAP4, MFAP5, MFHAS1, MGARP, MGAT3, MGAT4C, MGST1, MIB2, MICAL1, MINAR1, MLC1, MLXIPL, MMP19, MMP23B, MN1, MOB3B, MOB3C, MPV17L2, MRM2, MRPL10, MRPL27, MRPL4, MRPL41, MRPL55, MRPS15, MSL3, MSL3B, MSMO1, MSRB3, MTA1, MTBP, MTFR1, MTMR11, MTMR8, MTRF1, MTSS1, MTTP, MUC1, MUC12, MYBPC1, MYC, MYF5, MYL3, MYL5, MYO1B, MYO5B, MYO7A, MYOM2, MYRIP, MZF1, N4BP2, N4BP2L1, NAALAD2, NACC1, NANP, NBPF3, NCKAP5L, NCS1, NDP, NDUFA13, NDUFB8, NEBL, NECTIN2, NEK1, NEK10, NEK11, NEK6, NEU4, NEURL1, NF1, NFASC, NFIC, NGDN, NGF, NHERF1, NIPA1, NKAIN1, NKAP, NLGN4X, NLRP5, NME7, NMNAT2, NNAT, NOL12, NOL8, NOP56, NOS2, NOTCH2, NPY5R, NR1I2, NRG1, NSD3, NSUN5, NTN4, NTRK2, NUAK1, NUBP1, NUDT16L1, NUP42, NUPR1, NXPH1, NXT2, OGFOD2, OGT, OLIG2, ONECUT2, ONECUT3, OPLAH, OPRL1, OPRM1, OPTN, OR10G7, OR10H4, OR11L1, OR12D3, OR13H1, OR13J1, OR1L4, OR2W1, OR4D10, OR4F3, OR56A1, OR5AR1, OR5F1, OR8K5, ORMDL1, ORMDL3, OSBPL11, OSBPL7, OSBPL8, OSGIN1, OSGIN2, OTOP1, OTULINL, OVCH2, OVOL2, PACSIN3, PAIP2B, PAK2, PALLD, PALM, PAM16, PAMR1, PANX2, PAPLN, PAQR7, PARVA, PAWR, PAX6, PAX7, PAX8, PAXIP1, PBXIP1, PC, PCBD2, PCDHA3, PCDHA6, PCDHB6, PCDHGB6, PCGF5, PCOLCE2, PCP4, PDCD2, PDE4A, PDE8B, PDGFRA, PDIK1L, PDPN, PDZD2, PDZD4, PEBP4, PENK, PER2, PFKFB3, PFKL, PFN2, PGLS, PGLYRP3, PGM1, PHF8, PHKG1, PHLDA1, PHPT1, PHYHD1, PI15, PI16, PIDD1, PIGO, PIK3CA, PIK3R5, PILRA, PIP5K1B, PITPNC1, PITPNM1, PKHD1, PKP4, PLA2G3, PLA2G4B, PLAAT4, PLCB4, PLCD1, PLCD3, PLEC, PLEKHA1, PLEKHA4, PLEKHA7, PLEKHG1, PLEKHG5, PLEKHG7, PLGLB1, PLIN1, PLIN4, PLPP3, PLSCR4, PMEPA1, PMM1, PMVK, PNMT, PNOC, PNPLA3, PNRC2, POFUT1, POGLUT1, POGZ, POLA1, POLR1E, POLR1H, POU2F3, POU5F1B, PPCS, PPEF1, PPFIA1, PPFIA2, PPIL3, PPIL6, PPM1H, PPP1R16B, PPP2CB, PPP2R5A, PPP2R5B, PRAF2, PRAMEF1, PRCP, PRDM15, PRDM16, PRDX5, PRDX6, PRIMA1, PRIMPOL, PRKCZ, PRODH, PROX1, PRPH, PRRX1, PSAP, PSD4, PSEN1, PSIP1, PSMB3, PSMD12, PSMD13, PSMD7, PSME3IP1, PSPN, PSRC1, PSTPIP1, PTGR1, PTPRA, PTPRF, PTPRT, PTTG1IP, PUF60, PXMP2, PXYLP1, PYGB, RAB12, RAB23, RAB26, RAB32, RAB5C, RAB7A, RABEPK, RABGAP1, RAMP1, RANBP2, RANBP3L, RAP1A, RAP1B, RAP2A, RAPGEF1, RARB, RASD2, RASEF, RASGRF1, RASL12, RASSF5, RAVER2, RB1CC1, RBM33, RBM4, RBMY1A1, RBMY1J, RCAN2, RCN1, RCOR1, RDH11, RECQL4, REEP6, RELA, RELN, RELT, RENBP, REPIN1, RER1, RERG, RET, RFC5, RGPD2, RGS1, RGS14, RGS8, RHBDL1, RHOBTB3, RHOC, RHOV, RILPL2, RLF, RNASE11, RNASE4, RNASE9, RND2, RNF14, RNF141, RNF19A, RNF214, RO60, ROGDI, RPA4, RPL6, RPRM, RPS29, RPS6KB2, RPSA, RPUSD4, RRAS2, RRP15, RRP1B, RRS1, RSAD1, RSPO4, RTN2, RUVBL1, RXFP4, RYR3, S100A1, S100A10, S100A13, S100A3, S100A6, S100B, SAC3D1, SACK1A, SALL2, SAMSN1, SAP30, SBF1, SBK1, SCARA3, SCGB1D1, SCGB1D2, SCN1A, SCP2, SCRN1, SDC2, SDC4, SEC11C, SEC14L2, SEC14L5, SEC22B, SEC22C, SELENBP1, SELENOM, SEMA3E, SEMA4B, SEMA5A, SEMA6A, SEMA7A, SERINC2, SERINC3, SERP2, SERPINA3, SERPINA9, SERPINE2, SERPING1, SETBP1, SGCB, SH2D1B, SH2D4B, SH3KBP1, SH3RF3, SHANK3, SHBG, SHD, SIGLEC16, SIGLEC5, SIN3A, SIPA1L2, SIRPA, SIRT5, SIX2, SLC10A4, SLC18A3, SLC1A4, SLC1A7, SLC22A17, SLC22A4, SLC22A5, SLC25A18, SLC25A20, SLC25A30, SLC25A43, SLC26A1, SLC35F1, SLC35F3, SLC36A1, SLC38A8, SLC39A11, SLC39A12, SLC41A1, SLC44A2, SLC4A4, SLC5A12, SLC6A4, SLC71A2, SLC7A2, SLC7A6, SLC9A9, SLK, SMAD1, SMARCA2, SMARCB1, SMARCD3, SMC2, SMC4, SMCP, SMOC1, SMOX, SMPD2, SMPDL3B, SNAI2, SNN, SNRK, SNRNP200, SNRNP70, SNTA1, SNTB1, SNX17, SNX29, SNX33, SNX5, SOBP, SOD2, SORBS1, SORCS1, SOX17, SOX2, SOX6, SOX9, SP1, SP6, SP7, SPACA3, SPANXA1, SPARC, SPATA21, SPATA4, SPATS2, SPHK2, SPRY1, SPRY4, SRGAP2, SSPN, ST6GAL2, ST6GALNAC3, ST6GALNAC6, STAB1, STAT3, STIM1, STK26, STK32A, STK32B, STK33, STK35, STK39, STOM, STON1, STOX1, STOX2, STRC, STRN, STX2, STX8, STXBP6, SUCLG2, SULF2, SULT1A3, SULT1C3, SUMF1, SUN3, SUPT6H, SUSD5, SVBP, SWAP70, SYF2, SYNC, SYNM, SYPL2, SYT2, SYTL3, TAC1, TAC3, TAC4, TAF1L, TAF4, TAGAP, TANK, TAS2R7, TBC1D10B, TBK1, TBX19, TCEA3, TCEAL4, TCHH, TET2, TFE3, TFF1, TFF2, TFPT, TGFBR3, TGIF1, THBS3, THRA, TJP2, TLE2, TLK2, TM4SF18, TMBIM1, TMCC2, TMCO4, TMED1, TMED5, TMEM100, TMEM131, TMEM145, TMEM151A, TMEM184C, TMEM185A, TMEM236, TMEM31, TMEM33, TMEM45B, TMEM61, TMEM67, TMOD1, TMOD3, TMPRSS3, TMT1A, TNFRSF25, TNFSF8, TNFSF9, TNK2, TNKS, TNNI3, TNRC6A, TOR1AIP1, TOX4, TPD52, TPP2, TPST1, TRAF3IP2, TRAF5, TRAM1L1, TRAPPC9, TRIM14, TRIM35, TRIM39, TRIM41, TRIM47, TRIP6, TRMT6, TRNAU1AP, TRO, TRPM2, TSEN34, TSHR, TSPAN6, TSPO, TTLL5, TTN, TTYH1, TUBA1B, TUBAL3, TULP4, TXNDC5, UBE2E3, UBE2F, UBE2L6, UBE2V1, UBFD1, UBOX5, UBR2, UBTD1, UBTD2, UBXN7, UFM1, UGGT1, UGT1A6, UGT2A1, UGT2B7, UNG, UNKL, USP22, USP32, USP39, USP42, VAMP1, VASN, VAV1, VCL, VCX2, VDAC2, VIM, VIP, VPS13B, VPS13D, WAPL, WDR3, WDR45B, WDR49, WDR7, WDR75, WFDC1, WLS, WNT7B, WRN, WSCD1, WTAP, WWC1, WWP1, XKR6, YAP1, YIF1B, YIPF3, YPEL3, YRDC, ZBED1, ZBTB17, ZBTB45, ZC3H7B, ZDHHC1, ZDHHC22, ZDHHC6, ZDHHC8, ZFP36, ZFP36L2, ZFP82, ZFP90, ZHX3, ZIC4, ZKSCAN1, ZMYM1, ZMYND12, ZNF133, ZNF142, ZNF185, ZNF197, ZNF213, ZNF217, ZNF221, ZNF224, ZNF32, ZNF324, ZNF33B, ZNF362, ZNF385D, ZNF432, ZNF443, ZNF460, ZNF48, ZNF554, ZNF565, ZNF573, ZNF578, ZNF582, ZNF585A, ZNF607, ZNF655, ZNF747, ZNF749, ZNF771, ZNF792, ZSWIM6, ZUP1
Column: Table_1.xlsx-Table_S4-Table_S4

Paper: PMC11058985 (part 1 of 6)
